Paper: PMC7854681 (part 1 of 5)
Source: Rummagene, which extracts columns of genes from supplementary tables. Genes are given as human symbols even where the study used another organism, and not in the table's order.

Column: 41421_2020_238_MOESM9_ESM.xlsx-IL1B_targeting_genes-Table_S8_Expression_of_IL1B_targeting_genes_during_Pre-TE_to_Post-TE_transition_in_different_species
Caption: were also significantly upregulated during Pre-TE to Post-TE transition (Supplementary Fig. S6d and Table **S8**)  Supplementary Table S8
Genes (80): ACTB, AHR, ALAS2, ALDH2, BMP7, CASP1, CCL19, CCL2, CCL3, CCL4, CCL8, CCR1, CD163, CHI3L1, CIC, CRP, CSF1, CSF2, CSF3, CXCL8, DAO, EDN1, EPO, FAS, FGF2, HFE, HMGB1, HSF1, ICAM1, IFNG, IGF1, IGFBP1, IL10, IL15, IL18, IL1R1, IL1R2, IL1RAP, IL1RN, IL2, IL27, IL5, IL6, IRS1, LIF, MALT1, MIB1, MMP13, MMP9, NAT1, NLRP3, NOD2, NOS2, NOS3, PON1, PPARA, PPARG, PTGS1, PTGS2, PTX3, RUNX3, SELE, SELP, SLC11A1, SLC6A4, SMAD3, SMAD7, SPI1, TGFB1, THRSP, TIMP1, TLR2, TLR3, TLR4, TNF, TRPC3, VCAM1, VEGFC, XCL1, YY1

Column: 41421_2020_238_MOESM5_ESM.xlsx-Surface_Protein-Unnamed_1
Caption: were upregulated during corresponding stage transitions in monkey and human (Fig. 5a; Supplementary Table **S4**)  Supplementary Table S4
Genes (89): ABCB1, ABCC2, ABI3BP, ACHE, B3GNT2, B4GALT3, C4BPA, CCR7, CD200R1, CD244, CD46, CD47, CD59, CD84, CD86, CEACAM6, CP, CREG1, CTSC, CTSK, DNASE1L1, EFNA1, ENTPD7, EPHA2, ERLIN1, F3, FBLN2, FCGRT, FGFR2, FGFR4, FN1, GBA1, GLA, GNPTAB, GNPTG, GPNMB, GPR107, HSPG2, ICAM1, IGFBP3, ITGA5, LMBRD1, MCOLN1, MFAP3, MFAP5, MFGE8, MPZL2, MUC16, NEU1, NKTR, NPC1, NTRK2, P4HA2, PEAR1, PECAM1, PIGG, PIGN, PLBD1, PLXNB2, PTGS2, RNF130, SERINC1, SERPINA1, SERPINB2, SERPINE2, SIL1, SLAMF7, SLC15A4, SLC26A6, SLC2A1, SLC5A1, SLC6A8, SLIT3, ST3GAL5, STT3A, SUMF1, SYPL1, TACSTD2, TLR3, TMEM63A, TMEM87B, TNFRSF17, TSPAN14, TTC17, TYR, TYRO3, VNN1, ZC3HAV1, ZDHHC5

Column: 41421_2020_238_MOESM5_ESM.xlsx-Surface_Protein-Unnamed_3
Caption: were upregulated during corresponding stage transitions in monkey and human (Fig. 5a; Supplementary Table **S4**)  Supplementary Table S4
Genes (142): ABCA7, ABCC1, ACP2, ADAM15, ADAM22, ADAMTS15, ADRA2C, AEBP1, AGRN, ANGPTL2, APCDD1, ARSB, BMP1, CA12, CACNA2D2, CD274, CD40, CD70, CD82, CDH4, CDH8, CDON, CELSR2, CELSR3, CGN, CHST3, CLDN12, CLEC1A, CNTN1, COL12A1, COL5A1, COL5A2, COL6A3, CRLF1, CSF1, CSPG5, DCHS1, DDR2, EFNB3, EPHB1, EPHB3, ERAP1, ERBB3, F2R, F5, FAT3, FBN1, FKBP7, GAA, GABRB3, GFRA1, GOLM1, GPC1, GPR176, HEG1, HHLA2, HMCN1, HSPA13, IDH2, IGDCC4, IGSF1, IL13RA2, IL1RAP, ITGA7, ITGAV, ITGB5, KIRREL1, LAMA2, LAMB2, LIFR, LILRA5, LIPA, LIPG, LPAR5, LRP10, LRP12, LRRC8B, LRRC8C, NLGN1, NPR1, NPTX2, NRP1, NTNG1, P2RX4, PANX1, PCDH19, PCDH7, PLA2R1, PLD3, PLXDC1, PLXNA3, PLXNB1, PLXNC1, POGLUT3, PON2, POSTN, PTPRZ1, RNF13, RTN4R, S1PR3, SCARA3, SCARB1, SDK1, SEMA3A, SEMA4D, SEMA4G, SEMA5A, SEMA6B, SEMA7A, SERPINH1, SGCE, SLC12A9, SLC15A3, SLC22A23, SLC43A1, SLC43A3, SLC6A11, SLC6A9, SLC7A1, SLCO4A1, SLITRK2, SLITRK3, SLITRK4, SMPDL3B, ST3GAL1, SUSD5, SV2A, TFPI, TGFBR2, THBS2, THSD4, TIMP1, TMEM132B, TMX3, TNFRSF8, TPI1, TRHDE, TSPAN33, TSPAN4, UNC5B, UST, WNT5A

Column: 41421_2020_238_MOESM5_ESM.xlsx-Surface_Protein-Unnamed_4
Caption: were upregulated during corresponding stage transitions in monkey and human (Fig. 5a; Supplementary Table **S4**)  Supplementary Table S4
Genes (72): ADAMTSL4, ANO6, ASAH1, ATG9A, BACE1, BPNT2, BTLA, CD180, CD53, CD55, CD6, CD80, CHST12, CLN5, CNR2, COLEC12, DMXL2, DSC2, EFNA4, EFNB2, EMP2, ENPEP, ENPP4, EPHB2, ESAM, FAM174A, FZD4, GDPD5, GMPPB, GPR155, GPRC5A, ICOSLG, IL1R2, ITGA11, ITGA2, ITGA3, ITGB7, KCNH2, LAMA3, LAMA4, LAMC1, LMBRD2, LOXL4, LRRC25, LTBR, MGAT5B, MICB, NAGLU, NAGPA, NCAM1, NPTX1, PI16, PTPRJ, PTPRM, RAB5C, RCN1, RET, SCARA5, SEMA4B, SLC15A2, SLC1A3, SLC22A5, SLC6A14, SLCO4C1, SULF2, TFRC, TLL2, TM2D1, TNFRSF1A, TOR1AIP2, TSPAN18, VWF

Column: 41421_2020_238_MOESM5_ESM.xlsx-Adhesion-Unnamed_0
Caption: were upregulated during corresponding stage transitions in monkey and human (Fig. 5a; Supplementary Table **S4**)  Supplementary Table S4
Genes (523): ABAT, ABL1, ABL2, ACVR1, ADA, ADAM19, ADAM8, ADAMTS18, ADD2, ADIPOQ, ADK, ADRB2, AGER, AIF1, AKNA, AKT1, ALOX12, AMIGO1, AMIGO2, AMIGO3, ANK3, ANXA1, ANXA9, APOA1, APOA4, ARG1, ARVCF, ASS1, ASTN1, ATP1B2, B4GALNT2, BAD, BCL10, BCL2, BCL6, BLM, BMP2, BMP4, BMP6, BMP7, BOC, BSG, BTLA, BTN1A1, BTN2A2, CADM1, CADM3, CARD11, CASP3, CBLB, CBLN1, CCDC141, CCDC88B, CCL2, CCL25, CCL28, CCR2, CCR5, CCR7, CD160, CD164, CD177, CD2, CD200, CD200R1, CD27, CD274, CD276, CD2AP, CD3E, CD40LG, CD46, CD47, CD53, CD6, CD74, CD80, CD81, CD83, CD86, CD93, CD99L2, CDC42, CDH1, CDH10, CDH11, CDH12, CDH13, CDH15, CDH16, CDH17, CDH18, CDH19, CDH2, CDH20, CDH22, CDH23, CDH24, CDH3, CDH4, CDH5, CDH6, CDH7, CDH8, CDH9, CDK5R1, CDKN2A, CDON, CDSN, CEACAM1, CEL, CELSR1, CELSR2, CELSR3, CFH, CHL1, CITED2, CLDN1, CLDN2, CLDN3, CLEC4G, CLEC7A, CLSTN1, CLSTN3, CNTN5, CNTN6, COL19A1, COLEC10, CORO1A, CRB1, CRB2, CTLA4, CTNNA1, CTNNA3, CTNNB1, CTNND1, CTNND2, CXCL12, CXCL13, DAB1, DCHS1, DCHS2, DHPS, DLG1, DLG3, DNAJA3, DNAJB6, DOCK8, DPP4, DSC1, DSC2, DSC3, DSCAM, DSCAML1, DSG2, DSG3, DSG4, DSP, DTX1, DUSP10, DUSP22, DUSP3, EFNA5, EFNB1, EFNB2, EFNB3, EFR3A, EGFR, EGR3, ELANE, EPB41L5, EPHA3, EPHA7, EPHB3, EPHB6, EPO, ERBB2, ERF, ESAM, ETS1, FAT1, FAT2, FAT3, FAT4, FBLIM1, FER, FERMT3, FGA, FGB, FGFRL1, FGG, FGL1, FGL2, FLOT2, FLRT3, FNDC3A, FOXP3, FSTL3, GATA3, GATA5, GCNT1, GCNT2, GLDN, GLI3, GLMN, GNAS, GNRH1, GP1BA, GPAM, GPC4, GPC6, GPNMB, GRID2, GSTP1, HAS2, HAVCR2, HFE, HLX, HMCN1, HSP90AA1, HSPH1, ICAM1, ICAM2, ICAM4, ICAM5, ICOS, IDO1, IFNG, IGF1, IGFBP2, IGSF11, IGSF5, IGSF9, IGSF9B, IHH, IKZF1, IL10, IL12A, IL12B, IL12RB1, IL15, IL18, IL1B, IL1RAP, IL1RAPL1, IL1RN, IL2, IL20RB, IL23A, IL2RA, IL2RG, IL36R, IL6, IL7, IL7R, ITGA2B, ITGA4, ITGA5, ITGA7, ITGAD, ITGAL, ITGAV, ITGB1, ITGB3, ITGB5, ITGB7, ITPKB, IZUMO1, JAG1, JAK1, JAK2, JAK3, JAM2, JUP, KIF26B, KIFAP3, KIFC3, KIRREL1, KIRREL2, KIRREL3, KIT, LAG3, LAMA3, LAMB1, LAX1, LEP, LGALS1, LGALS3, LGALS9, LIMS1, LOXL3, LPP, LRFN5, LRP6, LRRC32, LRRC4, LRRC4B, LRRC7, LYN, MAD1L1, MAD2L2, MAGI1, MAGI2, MALT1, MAP2K1, MAP2K5, MAPK7, MDGA1, MDGA2, MDK, MEGF10, MEGF11, MEX3B, MIA3, MINK1, MMP24, MPZ, MPZL2, MSN, MUC4, MYADM, MYB, MYH9, MYOT, MYPN, NCAM1, NCK1, NCK2, NCKAP1L, NDFIP1, NEXN, NF2, NFAT5, NFKBID, NFKBIZ, NLGN1, NLGN2, NLGN3, NLRP3, NODAL, NPNT, NR4A3, NRXN1, NT5E, NTN1, NTNG1, NTNG2, OLR1, PAG1, PALLD, PARD3, PARVA, PAWR, PCDH1, PCDH10, PCDH15, PCDH17, PCDH18, PCDH19, PCDH20, PCDH8, PDCD1LG2, PDE5A, PDGFRA, PEAR1, PECAM1, PELI1, PIK3CB, PIK3R6, PIP5K1C, PKP1, PKP2, PKP3, PLA2G2A, PLA2G2E, PLA2G2F, PLAUR, PLEK, PLEKHA7, PLXNB2, PNN, POPDC1, PPARA, PPM1F, PRDX2, PRKAR1A, PRKCA, PRKCD, PRKCQ, PRKG1, PRNP, PRTG, PSEN1, PTAFR, PTGER3, PTPN22, PTPN23, PTPN6, PTPRC, PTPRD, PTPRF, PTPRM, PTPRS, PTPRT, PTPRU, PYCARD, RAC2, RAG1, RAP2B, RAPGEF1, RASAL3, RASGRP1, RC3H1, RC3H2, RET, RHOH, RIC8A, RIPK2, RNASE10, ROBO1, ROBO2, ROCK1, RUNX1, RUNX3, S100A8, S100A9, SCARF2, SCGB1A1, SCRIB, SDK1, SDK2, SELE, SELP, SELPLG, SEMA4D, SERPINB8, SERPINE2, SFTPD, SH2B3, SHB, SHC1, SHH, SKAP1, SLAMF1, SLC39A8, SLC4A1, SLC7A11, SLITRK1, SLITRK2, SLITRK3, SMAD7, SOCS5, SOCS6, SOX2, SOX9, SPINT2, SPN, SPTA1, SRC, SRF, SRPX2, STAT5A, STAT5B, STK10, STXBP1, STXBP3, SVEP1, SWAP70, SYK, SYNJ2BP, TBX18, TBX21, TEK, TFRC, TGFB1, TGFBR2, THBS1, THBS4, THY1, TIGIT, TIPE2, TJP1, TJP2, TNF, TNFAIP3, TNFRSF13C, TNFSF11, TNFSF13B, TNFSF14, TNFSF4, TNFSF9, TNIP1, TNR, TNXB, TRAF6, TRPV4, TTYH1, TYRO3, UBASH3B, UMOD, UNC5D, VCAM1, VCL, VEGFA, VNN1, VPS33B, VSIG4, VTCN1, WNT1, WNT3A, WNT4, WNT5A, WNT7B, XCL1, ZAP70, ZBTB1, ZBTB16, ZBTB7B, ZC3H12A, ZC3H12D, ZFP36L1, ZMIZ1, ZP3

Column: 41421_2020_238_MOESM5_ESM.xlsx-Tight_junction-Unnamed_0
Caption: were upregulated during corresponding stage transitions in monkey and human (Fig. 5a; Supplementary Table **S4**)  Supplementary Table S4
Genes (101): ACTB, ADCYAP1R1, AMOT, AMOTL1, AMOTL2, ANK3, APC, ARHGEF2, CCND1, CDH1, CDH5, CGN, CGNL1, CLDN1, CLDN10, CLDN11, CLDN12, CLDN14, CLDN16, CLDN18, CLDN19, CLDN2, CLDN23, CLDN3, CLDN4, CLDN6, CLDN7, CLDN8, CLDN9, CNTNAP1, CRB3, CTNNA1, CTNNB1, CTNND1, CYTH1, CYTH2, DLG1, DLG3, ECT2, EPB41L4B, EPPK1, ESAM, FRMD4A, FRMD4B, FRMD6, FRMPD2, IGSF5, JAM2, KIFC3, LIM2, LIN7A, LIN7B, LIN7C, MAGI1, MAGI2, MAGI3, MAPK15, MARVELD2, MARVELD3, MICALL2, MTDH, NFASC, NHERF4, NPHP1, OCLN, PALS1, PARD3, PARD3B, PARD6A, PARD6B, PARD6G, PDCD6IP, PKN2, PLEKHA7, PLXDC1, POF1B, POPDC1, PRKCI, RAP2B, RAP2C, RAPGEF2, RIGI, RPGRIP1L, SH3BP1, SHROOM1, SHROOM2, SHROOM3, SHROOM4, SYMPK, SYNPO, TBCD, TGFBR1, TJAP1, TJP1, TJP2, TJP3, TRAF4, USP53, VASP, WNK3, WNK4

Column: 41421_2020_238_MOESM7_ESM.xlsx-ICM-Unnamed_2
Caption: the same cell–cell interactions as EPI–EPI at different stages (Supplementary Fig. S5e and Table **S6**)  Supplementary Table S6
Genes (5): CD274, EFNA4, IL20, OXTR, PTPRR

Column: 41421_2020_238_MOESM7_ESM.xlsx-ICM-Unnamed_4
Caption: the same cell–cell interactions as EPI–EPI at different stages (Supplementary Fig. S5e and Table **S6**)  Supplementary Table S6
Genes (12): COL24A1, EGFR, EPHB2, FN1, GPR37, NRG1, PDGFRA, PLXNB2, TG, TGFB1, TNFRSF13B, WNT5A

Column: 41421_2020_238_MOESM7_ESM.xlsx-ICM-Unnamed_5
Caption: the same cell–cell interactions as EPI–EPI at different stages (Supplementary Fig. S5e and Table **S6**)  Supplementary Table S6
Genes (12): AREG, ASGR1, CD70, EFNB1, ERBB4, FZD3, LSR, NRG1, PDGFC, PSAP, SEMA4D, TGFB1

Column: 41421_2020_238_MOESM7_ESM.xlsx-ICM-Unnamed_7
Caption: the same cell–cell interactions as EPI–EPI at different stages (Supplementary Fig. S5e and Table **S6**)  Supplementary Table S6
Genes (13): CCL22, CD40, CD40LG, CEACAM1, CXADR, EFNA1, EPHA2, ICAM1, KIT, MDK, NOTCH2, TNFRSF13B, TNFSF13

Column: 41421_2020_238_MOESM7_ESM.xlsx-ICM-Unnamed_8
Caption: the same cell–cell interactions as EPI–EPI at different stages (Supplementary Fig. S5e and Table **S6**)  Supplementary Table S6
Genes (15): AREG, CCR4, CD40LG, CEACAM6, DPP4, EFNA5, EPHA1, FAM3C, FAS, IL24, KITLG, PTPRZ1, TNFRSF17, TNFRSF1A, TNFSF13

Column: 41421_2020_238_MOESM7_ESM.xlsx-ICM-Unnamed_10
Caption: the same cell–cell interactions as EPI–EPI at different stages (Supplementary Fig. S5e and Table **S6**)  Supplementary Table S6
Genes (10): CCL3, CCN6, CDH1, CMKLR2, EFNA1, EPHA2, ERBB4, FN1, LRP5, MDK

Column: 41421_2020_238_MOESM7_ESM.xlsx-ICM-Unnamed_11
Caption: the same cell–cell interactions as EPI–EPI at different stages (Supplementary Fig. S5e and Table **S6**)  Supplementary Table S6
Genes (13): BMP6, CCR3, EFNA3, EPHA4, EPHA7, EPHA8, FAM3B, HBEGF, IL17F, IL19, IL24, RARRES2, SORL1

Column: 41421_2020_238_MOESM7_ESM.xlsx-ICM-Unnamed_13
Caption: the same cell–cell interactions as EPI–EPI at different stages (Supplementary Fig. S5e and Table **S6**)  Supplementary Table S6
Genes (9): CCL3, CD70, CEACAM6, COL21A1, COPA, EFNA1, GIP, GRN, PROS1

Column: 41421_2020_238_MOESM7_ESM.xlsx-ICM-Unnamed_14
Caption: the same cell–cell interactions as EPI–EPI at different stages (Supplementary Fig. S5e and Table **S6**)  Supplementary Table S6
Genes (8): BMP6, CCR1, CEACAM6, DPP4, EPHA2, GPRC5B, SORT1, TYRO3

Column: 41421_2020_238_MOESM7_ESM.xlsx-ICM-Unnamed_16
Caption: the same cell–cell interactions as EPI–EPI at different stages (Supplementary Fig. S5e and Table **S6**)  Supplementary Table S6
Genes (17): ADRB2, ALOX5, CD70, COL17A1, COPA, EREG, FBN1, GDF9, MDK, MERTK, NTF3, PDGFA, TFF1, TNF, TNFRSF1A, TYRO3, VTN

Column: 41421_2020_238_MOESM7_ESM.xlsx-ICM-Unnamed_17
Caption: the same cell–cell interactions as EPI–EPI at different stages (Supplementary Fig. S5e and Table **S6**)  Supplementary Table S6
Genes (15): ALB, ALK, ALOX5AP, ERBB4, FGFR2, GAS6, GRN, LRP1, NTRK2, P2RY6, PDGFRA, TNFRSF17, TNFRSF1A, TNFRSF1B, VEGFB

Column: 41421_2020_238_MOESM7_ESM.xlsx-ICM-Unnamed_19
Caption: the same cell–cell interactions as EPI–EPI at different stages (Supplementary Fig. S5e and Table **S6**)  Supplementary Table S6
Genes (5): CCL3, FN1, NPPB, NRP1, PDCD1

Column: 41421_2020_238_MOESM7_ESM.xlsx-ICM-Unnamed_20
Caption: the same cell–cell interactions as EPI–EPI at different stages (Supplementary Fig. S5e and Table **S6**)  Supplementary Table S6
Genes (5): DPP4, FAM3C, IDE, IL7, VEGFB

Column: 41421_2020_238_MOESM7_ESM.xlsx-ICM-Unnamed_22
Caption: the same cell–cell interactions as EPI–EPI at different stages (Supplementary Fig. S5e and Table **S6**)  Supplementary Table S6
Genes (13): ADORA2A, CD74, CDH1, EGFR, EPHA2, EREG, FN1, GPR19, ICAM1, MST1, NTF4, PLXNB2, TNF

Column: 41421_2020_238_MOESM7_ESM.xlsx-ICM-Unnamed_23
Caption: the same cell–cell interactions as EPI–EPI at different stages (Supplementary Fig. S5e and Table **S6**)  Supplementary Table S6
Genes (15): COPA, EFNA4, EGFR, ENHO, FAS, GRN, HBEGF, IL6, ITGAL, MIF, MST1R, NAMPT, NTRK2, SEMA4C, SEMA4G

Column: 41421_2020_238_MOESM7_ESM.xlsx-ICM-Unnamed_25
Caption: the same cell–cell interactions as EPI–EPI at different stages (Supplementary Fig. S5e and Table **S6**)  Supplementary Table S6
Genes (13): CD52, CD74, CEACAM5, COL27A1, COL4A1, COL4A2, COL6A3, LGR4, NAMPT, NGFR, NRG1, PTN, TNF

Column: 41421_2020_238_MOESM7_ESM.xlsx-ICM-Unnamed_26
Caption: the same cell–cell interactions as EPI–EPI at different stages (Supplementary Fig. S5e and Table **S6**)  Supplementary Table S6
Genes (12): ALK, APP, BMP2, BMP4, CEACAM6, DAG1, LGR4, NETO2, NTF4, P2RY6, RSPO3, SIGLEC10

Column: 41421_2020_238_MOESM7_ESM.xlsx-ICM-Unnamed_37
Caption: the same cell–cell interactions as EPI–EPI at different stages (Supplementary Fig. S5e and Table **S6**)  Supplementary Table S6
Genes (18): CCL4, CD2, COL10A1, COL6A2, COL7A1, EPHA8, EPHB1, EPHB3, EPHB6, IL1B, MADCAM1, NGFR, NPPB, PLXNB1, SPP1, TNC, TNFRSF1B, WNT3

Column: 41421_2020_238_MOESM7_ESM.xlsx-ICM-Unnamed_38
Caption: the same cell–cell interactions as EPI–EPI at different stages (Supplementary Fig. S5e and Table **S6**)  Supplementary Table S6
Genes (13): ADRB2, BMP6, CD58, EFNA5, EFNB1, FZD1, GRN, IL25, NPR2, NTF3, PTGER4, SEMA4D, SLC7A1

Column: 41421_2020_238_MOESM7_ESM.xlsx-ICM-Unnamed_40
Caption: the same cell–cell interactions as EPI–EPI at different stages (Supplementary Fig. S5e and Table **S6**)  Supplementary Table S6
Genes (5): CD200, EPHB2, FLT1, TNF, WNT2B

Column: 41421_2020_238_MOESM7_ESM.xlsx-ICM-Unnamed_41
Caption: the same cell–cell interactions as EPI–EPI at different stages (Supplementary Fig. S5e and Table **S6**)  Supplementary Table S6
Genes (5): CD200R1, EFNA5, FZD4, RIPK1, VEGFB

Column: 41421_2020_238_MOESM7_ESM.xlsx-ICM-Unnamed_43
Caption: the same cell–cell interactions as EPI–EPI at different stages (Supplementary Fig. S5e and Table **S6**)  Supplementary Table S6
Genes (15): C3, CD46, COL14A1, COL17A1, COL21A1, COL24A1, DSC1, DSC2, DSG2, EFNA4, EPHA1, EPHA8, KDR, PLAUR, WNT7A

Column: 41421_2020_238_MOESM7_ESM.xlsx-ICM-Unnamed_44
Caption: the same cell–cell interactions as EPI–EPI at different stages (Supplementary Fig. S5e and Table **S6**)  Supplementary Table S6
Genes (14): BMP2, BMP7, C3AR1, DSC3, DSG2, EFNA3, EFNA4, EPHA4, EPHA7, GDF6, JAG1, LDLR, VEGFB, VEGFC

Column: 41421_2020_238_MOESM7_ESM.xlsx-Pre-EPI-Unnamed_7
Caption: the same cell–cell interactions as EPI–EPI at different stages (Supplementary Fig. S5e and Table **S6**)  Supplementary Table S6
Genes (12): CCL22, CEACAM1, CXADR, EFNA1, EPHA1, MDK, NRG3, RXFP4, TNF, TNFRSF10A, TNFRSF13B, TNFSF13

Column: 41421_2020_238_MOESM7_ESM.xlsx-Pre-EPI-Unnamed_8
Caption: the same cell–cell interactions as EPI–EPI at different stages (Supplementary Fig. S5e and Table **S6**)  Supplementary Table S6
Genes (16): CCR4, CEACAM6, CELSR2, EFNA3, EFNA4, EPHA1, ERBB4, FAM3C, FGFR4, PTPRZ1, RIPK1, RLN3, SORL1, TNFRSF17, TNFRSF1A, TNFSF13

Column: 41421_2020_238_MOESM7_ESM.xlsx-Pre-EPI-Unnamed_13
Caption: the same cell–cell interactions as EPI–EPI at different stages (Supplementary Fig. S5e and Table **S6**)  Supplementary Table S6
Genes (5): CEACAM6, COL17A1, EFNA1, FN1, TNFRSF13B

Column: 41421_2020_238_MOESM7_ESM.xlsx-Pre-EPI-Unnamed_16
Caption: the same cell–cell interactions as EPI–EPI at different stages (Supplementary Fig. S5e and Table **S6**)  Supplementary Table S6
Genes (12): CD70, EFNB2, FBN1, FGFR2, FN1, MDK, NRP1, PDGFRA, TNF, TYRO3, VTN, WNT5A

Column: 41421_2020_238_MOESM7_ESM.xlsx-Pre-EPI-Unnamed_17
Caption: the same cell–cell interactions as EPI–EPI at different stages (Supplementary Fig. S5e and Table **S6**)  Supplementary Table S6
Genes (8): EPHA4, FZD3, GAS6, LRP1, PDGFC, TNFRSF17, TNFRSF1A, VEGFB

Column: 41421_2020_238_MOESM7_ESM.xlsx-Pre-EPI-Unnamed_19
Caption: the same cell–cell interactions as EPI–EPI at different stages (Supplementary Fig. S5e and Table **S6**)  Supplementary Table S6
Genes (17): ADORA2A, CCL22, CMKLR2, EFNA4, EPHA2, ERBB3, ICAM1, MST1, NPR1, NRG1, PLAUR, PLXNB2, PROS1, TFF1, TNF, TNFRSF1A, TNFSF13

Column: 41421_2020_238_MOESM7_ESM.xlsx-Pre-EPI-Unnamed_20
Caption: the same cell–cell interactions as EPI–EPI at different stages (Supplementary Fig. S5e and Table **S6**)  Supplementary Table S6
Genes (16): DPP4, EFNA4, ENTPD1, EPHA4, ERBB4, FAS, FGFR2, GRN, ITGAL, LSR, MST1R, NPPB, NRG1, RARRES2, SEMA4G, TYRO3

Column: 41421_2020_238_MOESM7_ESM.xlsx-Pre-EPI-Unnamed_22
Caption: the same cell–cell interactions as EPI–EPI at different stages (Supplementary Fig. S5e and Table **S6**)  Supplementary Table S6
Genes (12): ADORA2A, CD74, COL14A1, COL4A3, EFNA1, EFNA3, EGFR, EPHA2, FN1, LGALS9, PDGFA, PLXNB2

Column: 41421_2020_238_MOESM7_ESM.xlsx-Pre-EPI-Unnamed_23
Caption: the same cell–cell interactions as EPI–EPI at different stages (Supplementary Fig. S5e and Table **S6**)  Supplementary Table S6
Genes (9): CD47, COPA, EFNA3, EPHA4, GRN, MIF, NAMPT, PDGFRA, SEMA4C

Column: 41421_2020_238_MOESM7_ESM.xlsx-Pre-EPI-Unnamed_25
Caption: the same cell–cell interactions as EPI–EPI at different stages (Supplementary Fig. S5e and Table **S6**)  Supplementary Table S6
Genes (11): CD74, CEACAM5, COL4A1, COL4A2, COL5A1, FGF4, LGALS9, MERTK, NPPB, TNF, TNFSF9

Column: 41421_2020_238_MOESM7_ESM.xlsx-Pre-EPI-Unnamed_26
Caption: the same cell–cell interactions as EPI–EPI at different stages (Supplementary Fig. S5e and Table **S6**)  Supplementary Table S6
Genes (9): APP, BMP3, CEACAM6, DAG1, FGFR2, GAS6, GDF3, NPR3, TNFRSF9

Column: 41421_2020_238_MOESM7_ESM.xlsx-Pre-EPI-Unnamed_37
Caption: the same cell–cell interactions as EPI–EPI at different stages (Supplementary Fig. S5e and Table **S6**)  Supplementary Table S6
Genes (6): CD44, EPHB2, LGALS9, PLXNB1, PLXNB2, TNFRSF1B

Column: 41421_2020_238_MOESM7_ESM.xlsx-Pre-EPI-Unnamed_38
Caption: the same cell–cell interactions as EPI–EPI at different stages (Supplementary Fig. S5e and Table **S6**)  Supplementary Table S6
Genes (6): CD44, EFNB1, FGFR2, GRN, HBEGF, SEMA4D

Column: 41421_2020_238_MOESM7_ESM.xlsx-Pre-EPI-Unnamed_43
Caption: the same cell–cell interactions as EPI–EPI at different stages (Supplementary Fig. S5e and Table **S6**)  Supplementary Table S6
Genes (9): COL17A1, COL4A3, DSC2, ERBB4, IL16, NCAM1, NGFR, PECAM1, VEGFA

Column: 41421_2020_238_MOESM7_ESM.xlsx-Pre-EPI-Unnamed_44
Caption: the same cell–cell interactions as EPI–EPI at different stages (Supplementary Fig. S5e and Table **S6**)  Supplementary Table S6
Genes (6): BDNF, CD38, DSG2, EPHB2, GRIN2C, NRG4

Column: 41421_2020_238_MOESM7_ESM.xlsx-PostE-EPI-Unnamed_1
Caption: the same cell–cell interactions as EPI–EPI at different stages (Supplementary Fig. S5e and Table **S6**)  Supplementary Table S6
Genes (9): ADORA3, CCL16, CCL3, CD48, DSG1, F10, FGF3, FGFR2, JAM3

Column: 41421_2020_238_MOESM7_ESM.xlsx-PostE-EPI-Unnamed_2
Caption: the same cell–cell interactions as EPI–EPI at different stages (Supplementary Fig. S5e and Table **S6**)  Supplementary Table S6
Genes (11): CCR2, CCR5, CD244, CNTF, DSC3, ENTPD1, FGFR4, IL10, IL2, IL9, PTPRR

Column: 41421_2020_238_MOESM7_ESM.xlsx-PostE-EPI-Unnamed_4
Caption: the same cell–cell interactions as EPI–EPI at different stages (Supplementary Fig. S5e and Table **S6**)  Supplementary Table S6
Genes (9): AGT, CD70, EPHB6, FGFR2, MSTN, NOTCH4, SPP1, TNF, TNFRSF13B

Column: 41421_2020_238_MOESM7_ESM.xlsx-PostE-EPI-Unnamed_5
Caption: the same cell–cell interactions as EPI–EPI at different stages (Supplementary Fig. S5e and Table **S6**)  Supplementary Table S6
Genes (8): AGTR2, BMP7, CD70, DLL4, EFNB1, FGF8, ICOS, TNFRSF17

Column: 41421_2020_238_MOESM7_ESM.xlsx-PostE-EPI-Unnamed_7
Caption: the same cell–cell interactions as EPI–EPI at different stages (Supplementary Fig. S5e and Table **S6**)  Supplementary Table S6
Genes (43): ADORA2A, AVP, BMP7, CALCR, CCL2, CCR10, CD27, CD40, CD40LG, COL11A2, CRH, CSPG4, CXADR, EDN2, EFNA1, EPHA1, EPHA2, FGF17, FGFR1, ICAM1, IL13, KIT, MADCAM1, MDK, MST1, MTNR1B, NOTCH2, NPPA, NPR1, NPR2, NTRK1, OXT, PDGFA, PLAUR, PROS1, PTN, RYK, SIRPA, THBS1, TNFRSF13B, UCN, VCAM1, WNT3A

Column: 41421_2020_238_MOESM7_ESM.xlsx-PostE-EPI-Unnamed_8
Caption: the same cell–cell interactions as EPI–EPI at different stages (Supplementary Fig. S5e and Table **S6**)  Supplementary Table S6
Genes (42): ADM, AREG, BMP6, BMP7, CCL27, CCR10, CCR2, CD40LG, CD47, CD70, COPA, CRHR2, EDNRA, EFNA4, EFNA5, ENTPD1, EPHA1, EPHA7, FAM3C, FGFR1, FZD2, GPI, IL13, IL17F, IL24, KITLG, KL, MST1R, NPPB, NPPC, NPR2, OXTR, PDGFD, PDGFRA, PTPRK, PTPRZ1, SORL1, TMEM219, TNFSF13, TNFSF13B, TYRO3, WNT3A

Column: 41421_2020_238_MOESM7_ESM.xlsx-PostE-EPI-Unnamed_10
Caption: the same cell–cell interactions as EPI–EPI at different stages (Supplementary Fig. S5e and Table **S6**)  Supplementary Table S6
Genes (25): C5, CCK, CCL16, CCN6, CDH1, CMKLR2, COL14A1, COL19A1, COL22A1, COL8A1, EFNA1, EPHA8, IL13, JAM2, NAMPT, NGF, NGFR, NRP1, SCGB3A1, SPN, THY1, TNF, TNFRSF13C, TTR, VCAM1

Column: 41421_2020_238_MOESM7_ESM.xlsx-PostE-EPI-Unnamed_11
Caption: the same cell–cell interactions as EPI–EPI at different stages (Supplementary Fig. S5e and Table **S6**)  Supplementary Table S6
Genes (18): BMP6, C5AR1, CCKAR, EFNA4, EPHA8, FLT4, HRH4, IL13RA2, IL2, JAM3, NGFR, NOTCH3, NTRK1, PGF, RARRES2, SIGLEC1, SORL1, TNFSF13B

Column: 41421_2020_238_MOESM7_ESM.xlsx-PostE-EPI-Unnamed_13
Caption: the same cell–cell interactions as EPI–EPI at different stages (Supplementary Fig. S5e and Table **S6**)  Supplementary Table S6
Genes (20): ALOX5, CCL16, CCL3, CCL5, CCR10, CD40LG, COL11A2, COL17A1, COL1A1, COL8A1, FN1, ICAM2, INHBC, MSTN, RSPO1, SCT, THBS1, TNF, WNT2, WNT3A

Column: 41421_2020_238_MOESM7_ESM.xlsx-PostE-EPI-Unnamed_14
Caption: the same cell–cell interactions as EPI–EPI at different stages (Supplementary Fig. S5e and Table **S6**)  Supplementary Table S6
Genes (21): ACVR2B, ALOX5AP, CCL28, CCR1, CCR4, CCR5, FZD1, FZD2, FZD3, GDF3, IL1B, IL1RN, IL21, INHBA, LGR4, MSTN, NODAL, SCTR, TNFRSF1A, TNFRSF1B, ULBP1

Column: 41421_2020_238_MOESM7_ESM.xlsx-PostE-EPI-Unnamed_16
Caption: the same cell–cell interactions as EPI–EPI at different stages (Supplementary Fig. S5e and Table **S6**)  Supplementary Table S6
Genes (36): ADRB2, AXL, CCR2, COL19A1, COL21A1, COPA, CXCR6, ERBB4, EREG, F11R, FBN1, FN1, GALR3, GH1, GHSR, IAPP, ICAM1, IFNA14, IFNA5, IFNA8, IFNW1, IL1B, LAMP1, LGR5, MDK, NAMPT, NRG3, NTRK1, PDGFRA, POMC, TFF1, TGFB1, TNC, TNFRSF1A, VTN, WNT5A

Column: 41421_2020_238_MOESM7_ESM.xlsx-PostE-EPI-Unnamed_17
Caption: the same cell–cell interactions as EPI–EPI at different stages (Supplementary Fig. S5e and Table **S6**)  Supplementary Table S6
Genes (25): ADRB2, ALB, BMP6, CCL26, COPA, CXCL16, ERBB4, FCRL4, FZD2, GAL, GHR, GRN, HBEGF, IDE, IL15RA, LEAP2, LRP1, MC3R, NTF3, P2RY6, PDGFC, PRLR, RSPO3, VEGFB, VSTM1

Column: 41421_2020_238_MOESM7_ESM.xlsx-PostE-EPI-Unnamed_19
Caption: the same cell–cell interactions as EPI–EPI at different stages (Supplementary Fig. S5e and Table **S6**)  Supplementary Table S6
Genes (19): AXL, CCL3, EFNA2, EGFR, EPHA2, EREG, FGF17, FGFR4, GPR19, ICAM1, ICAM3, NPR1, NRG1, NRP1, NTRK1, PMCH, ROS1, SCT, TFF1

Column: 41421_2020_238_MOESM7_ESM.xlsx-PostE-EPI-Unnamed_20
Caption: the same cell–cell interactions as EPI–EPI at different stages (Supplementary Fig. S5e and Table **S6**)  Supplementary Table S6
Genes (21): COPA, EFNA4, EGFR, ENHO, EPHA2, FGFR2, FGFR4, GAS6, GRN, HBEGF, IDE, ITGAL, LSR, MCHR1, MIF, NPPC, RAET1E, SCGB3A1, TGFA, VEGFB, VIPR1

Column: 41421_2020_238_MOESM7_ESM.xlsx-PostE-EPI-Unnamed_22
Caption: the same cell–cell interactions as EPI–EPI at different stages (Supplementary Fig. S5e and Table **S6**)  Supplementary Table S6
Genes (26): ADORA2A, AGT, BDNF, C5AR1, CCR7, CD70, CD74, CDH1, COL5A2, COL8A2, COPA, EFNA1, EPHA2, EPHB6, GRN, JAM2, LGALS9, LTBR, NPPA, NTRK1, PLXNB2, RSPO1, RSPO3, TNFSF9, VCAM1, WNT7A

Column: 41421_2020_238_MOESM7_ESM.xlsx-PostE-EPI-Unnamed_23
Caption: the same cell–cell interactions as EPI–EPI at different stages (Supplementary Fig. S5e and Table **S6**)  Supplementary Table S6
Genes (24): AGTR1, AIMP1, CCL19, CD47, COPA, EFNA3, EFNB3, EPHA2, F11R, GPRC5B, IL13RA2, LDLR, LGR6, LTB, MICB, MIF, MSTN, NAMPT, NPR1, PTN, RPS19, SEMA4G, SLC1A5, SORT1

Column: 41421_2020_238_MOESM7_ESM.xlsx-PostE-EPI-Unnamed_25
Caption: the same cell–cell interactions as EPI–EPI at different stages (Supplementary Fig. S5e and Table **S6**)  Supplementary Table S6
Genes (33): CCL5, CD74, CEACAM5, COL17A1, COL19A1, COL27A1, COL4A1, COL4A2, COL6A3, DSG1, FGF4, FN1, GDF11, GFRAL, IGF1, IL6, KLRG2, LGALS9, LGR4, MERTK, NGFR, NPR3, NRG1, PDGFB, PLG, PTH, PVR, RSPO2, SEMA3E, TNF, TNFSF13, VTN, VWF

Column: 41421_2020_238_MOESM7_ESM.xlsx-PostE-EPI-Unnamed_26
Caption: the same cell–cell interactions as EPI–EPI at different stages (Supplementary Fig. S5e and Table **S6**)  Supplementary Table S6
Genes (29): APP, BMP2, BMP3, BMP4, BMP5, BMP7, CCR1, CD1D, DAG1, DSC2, FGFR1, GAS6, GDF15, HRH1, IGF1R, IL1A, INHBA, LGR4, NPPC, NTF4, PDGFRA, PLXND1, PTH1R, RSPO3, SEMA4C, TIGIT, TNFRSF1A, TNFSF9, WNT11

Column: 41421_2020_238_MOESM7_ESM.xlsx-PostE-EPI-Unnamed_28
Caption: the same cell–cell interactions as EPI–EPI at different stages (Supplementary Fig. S5e and Table **S6**)  Supplementary Table S6
Genes (7): COL21A1, COL4A4, EPHB6, LAMP1, PVR, WNT3A, WNT5A

Column: 41421_2020_238_MOESM7_ESM.xlsx-PostE-EPI-Unnamed_29
Caption: the same cell–cell interactions as EPI–EPI at different stages (Supplementary Fig. S5e and Table **S6**)  Supplementary Table S6
Genes (7): BMP6, BMP7, EFNB2, FAM3C, FZD3, LRP1, TNFSF9

Column: 41421_2020_238_MOESM7_ESM.xlsx-PostE-EPI-Unnamed_34
Caption: the same cell–cell interactions as EPI–EPI at different stages (Supplementary Fig. S5e and Table **S6**)  Supplementary Table S6
Genes (7): COL11A2, COL21A1, EGFR, LGALS9, NRP1, PLXNB2, PROKR2

Column: 41421_2020_238_MOESM7_ESM.xlsx-PostE-EPI-Unnamed_35
Caption: the same cell–cell interactions as EPI–EPI at different stages (Supplementary Fig. S5e and Table **S6**)  Supplementary Table S6
Genes (5): AREG, PROK2, PTPRK, SEMA4C, VEGFA

Column: 41421_2020_238_MOESM7_ESM.xlsx-PostE-EPI-Unnamed_37
Caption: the same cell–cell interactions as EPI–EPI at different stages (Supplementary Fig. S5e and Table **S6**)  Supplementary Table S6
Genes (41): CCR1, CD44, CD72, COL10A1, COL4A5, COL6A2, COL7A1, CSF1, DSG1, EPHA1, EPHA3, EPHA8, EPHB2, EPHB3, FGF2, GAL, GDF9, GPHA2, HGF, LGALS9, LGR5, MMP2, NGFR, NRG1, NTSR1, OMD, PLXNB1, PLXNB2, PRL, SPP1, TG, TNC, TNF, TNFRSF11B, TNFRSF17, TNFRSF1B, TNFSF11, TNFSF13, WNT2, WNT2B, WNT5A

Column: 41421_2020_238_MOESM7_ESM.xlsx-PostE-EPI-Unnamed_38
Caption: the same cell–cell interactions as EPI–EPI at different stages (Supplementary Fig. S5e and Table **S6**)  Supplementary Table S6
Genes (29): ASGR1, BMP5, BMP6, CCL26, CD44, CELSR2, DSC1, EFNA4, EFNA5, EFNB1, EPHA6, FZD4, GPR151, GRN, HBEGF, INHBA, NTF3, NTS, PRLR, PTGER4, PTPRK, RIPK1, RSPO1, SEMA4D, SLC7A1, TNFRSF11A, TNFRSF17, TNFSF11, TNFSF13B

Column: 41421_2020_238_MOESM7_ESM.xlsx-PostE-EPI-Unnamed_40
Caption: the same cell–cell interactions as EPI–EPI at different stages (Supplementary Fig. S5e and Table **S6**)  Supplementary Table S6
Genes (10): ADORA1, COL4A6, EFNA1, EFNA4, FGF19, FGFR1, FLT1, NOTCH2, NRP1, PROS1

Column: 41421_2020_238_MOESM7_ESM.xlsx-PostE-EPI-Unnamed_41
Caption: the same cell–cell interactions as EPI–EPI at different stages (Supplementary Fig. S5e and Table **S6**)  Supplementary Table S6
Genes (9): AXL, DLL4, ENTPD1, EPHA3, EPHA7, FGF8, FGFR1, SEMA3A, VEGFB

Column: 41421_2020_238_MOESM7_ESM.xlsx-PostE-EPI-Unnamed_43
Caption: the same cell–cell interactions as EPI–EPI at different stages (Supplementary Fig. S5e and Table **S6**)  Supplementary Table S6
Genes (53): ACVR2A, BDNF, C3, CADM3, CD40, CD46, CER1, COL11A2, COL12A1, COL14A1, COL17A1, COL19A1, COL21A1, COL4A4, COL8A1, COL8A2, DLL1, DLL3, DLL4, DSC1, DSC2, DSG2, EFNA1, EFNA2, EFNA3, EFNA4, EFNA5, EPHA1, EPHB2, FGF19, FGFR4, FLT4, FZD7, GRIN2B, GRP, ICAM1, JAM3, KDR, LAMA3, LGALS9, LRP5, NCAM1, NGFR, NRTN, PDGFRB, PECAM1, PLAUR, PTN, TGFB1, TGFB2, THY1, TNF, TTR
